Paper: PMC12241340
Source: Rummagene, which extracts columns of genes from supplementary tables. Genes are given as human symbols even where the study used another organism, and not in the table's order.

Column: 41420_2025_2576_MOESM4_ESM.xlsx-sheet_1-Unnamed_1
Genes (31): ATXN2 SF3B1 TARDBP ZNF800 U2AF2 RBM15 BCLAF1 FUS CPSF7 UPF1 IGF2BP2 CSTF2T YTHDF1 YTHDC1 FBL CPSF1 PPIG HNRNPC NUDT21 CSTF2 SRSF1 IGF2BP1 YTHDF2 AGO2 HNRNPA1 LIN28B FMR1 CELF2 YBX3 CPSF4 CPSF6
